Paper: PMC4821617
Gene lists read by software from the paper's tables and supplementary files (Rummagene). Names were converted to human gene symbols, whatever the organism studied; row order is not kept.

Column: pone.0151780.s005.docx-0-Gene_Name
Caption: above 5 candidate genes (Fig 11). The SYBR green primers used are provided in **S5 Table**  qRT-PCR primers of five candidate genes.(DOCX)  Click here for additional data file
Genes (5): CPXM2, HSPA8, PRKCA, PUM1, RPL7A

Column: pone.0151780.s003.xlsx-Sheet1-Gene_symbol
Caption: (Gallus gallus v.4) using Bowtie 2.0. After filtering for repeats, 22 genes were annotated (**S3 Table**)  List of 22 genes acquired from 153 sequences.The 9 genes marked in red were acquired by mapping 32 piRNAs sequences.(XLSX)  Click here for additional data file
Genes (18): ATG16L1, CCAR1, COP1, CPNE1, CPXM2, GRIA4, HSPA8, IL34, NOP56, PRKCA, PUM1, RACK1, RMDN1, RPL23A, RPL7A, RPS8, VAC14, VWA3B
